Source: Rummagene, which extracts columns of genes from supplementary tables. Genes are given as human symbols even where the study used another organism, and not in the table's order.

Genes (6): ALDOA HK2 IL6 LDHA PDK1 PKM
Column: 12967_2025_Article_6879.nxml-Table_1-Gene

Paper: PMC12723939
